Paper: PMC8187150
Source: Rummagene, which extracts columns of genes from supplementary tables. Genes are given as human symbols even where the study used another organism, and not in the table's order.

Column: 41436_2020_Article_1096.nxml--Causative_gene_s_region
Genes (24): ADNP ATRX BRWD3 CHD2 CHD7 CHD8 DNMT1 DNMT3A EHMT1 H1-4 KANSL1 KAT6B KDM5C KMT2A KMT5B NSD1 PHF6 SETD1B SETD5 SMARCA2 SMS SRCAP UBE2A ZNF711

Column: 41436_2020_1096_MOESM3_ESM.xlsx-Clinical-VUS_Query_1
Caption: variant pathogenicity (MVP) score (within 0.05) and clustering analysis. The clinical testing cohort (Table **S2**)  Table S2
Genes (15): ADNP ATRX BRWD3 CHD2 CHD8 CREBBP DNMT1 GLI2 KDM5C KMT2A KMT2D PHF6 SETD1B SMS ZNF711
